Paper: PMC4526243
Source: Rummagene, which extracts columns of genes from supplementary tables. Genes are given as human symbols even where the study used another organism, and not in the table's order.

Column: v1.xml-Table_1-Receptors
Genes (20): CXCR4, CCR8, CXCR2, CCR7, CCR6, CCR4, CXCR6, CXCR1, CCR5, CCR2, ACKR3, CCR1, CCR3, CX3CR1, XCR1, CCR9, ACKR4, CCR10, CXCR5, CXCR3
